Gene lists read by software from the paper's tables and supplementary files (Rummagene). Names were converted to human gene symbols, whatever the organism studied; row order is not kept.

Genes (5): CBX7, CD14, CDKN1A, ID2, IRF4
Column: BNEO_NEO-2024-000381-mmc1.pdf-3-Unnamed_20

Genes (8): CBX2, CBX6, CBX7, CBX8, CD14, ID2, IRF4, MAFB
Column: BNEO_NEO-2024-000381-mmc2.xlsx-raw_ChIP-qPCR_data_input-Unnamed_28

Paper: PMC12182855
